Paper: PMC4021503
Gene lists read by software from the paper's tables and supplementary files (Rummagene). Names were converted to human gene symbols, whatever the organism studied; row order is not kept.

Column: 1471-2156-15-52.pdf-10-Gene
Genes (11): CYP3A5 GSTM1 ABCG2 CYP1A1 UGT2B17 CYP3A4 ABCB1 SLCO1B3 GSTT1 CYP2E1 CYP1A2

Column: 1471-2156-15-52.pdf-11-Gene
Genes (28): NAT1 CYP2C8 GSTP1 SULT1A1 CYP2A6 DPYD SLCO1B3 SLCO1B1 SLC22A6 CYP2B6 CYP2E1 TPMT UGT2B7 ABCB1 NAT2 CYP3A5 CYP1A1 UGT1A1 ABCG2 CYP1A2 CYP3A4 GSTT1 CYP2C19 CYP2C9 SLC22A1 ABCC2 SLC22A2 CYP2D6

Column: 1471-2156-15-52-S8.pdf-0-Unnamed_0
Caption: ADME extended genes exhibited strong LSBL signals in at least one population (Additional file **8**)  Additional file 8: Figure S6The LSBL analysis and natural selection tests for ADME extended genes  Click here for file
Genes (24): MGST2 GSR GSTK1 SLC22A17 CYP3A7 SLCO1C1 ALDH1A1 PPARD CYP3A43 SLCO5A1 SLC13A1 DHRS7 CFTR ABCC12 SLC28A2 CHST5 CYP2C18 CYP2R1 ABCC8 DHRS4 PDE3A ABCC9 UGT2B10 DHRS13

Column: 1471-2156-15-52-S4.xls-Table_S2A-ID; 1471-2156-15-52-S3.xls-Table_S1-Unnamed_0
Caption: 32 ADME core genes and 252 ADME extended genes (Figure 1D and Additional file **4**)  Additional file 4: Table S2The local European ancestral inference for (A) 32 ADME core genes and (B) 252 ADME extended genes  Click here for file
Genes (32): CYP2E1 CYP2D6 SLCO1B3 CYP1A2 GSTT1 ABCB1 TPMT ABCG2 SLCO1B1 SLC22A6 CYP2C8 CYP2C19 DPYD UGT2B7 NAT2 SLC22A1 CYP2B6 SLC22A2 SULT1A1 UGT1A1 GSTP1 CYP2C9 GSTM1 NAT1 SLC15A2 CYP3A5 CYP3A4 ABCC2 UGT2B15 UGT2B17 CYP2A6 CYP1A1

Column: 1471-2156-15-52-S4.xls-Table_S2B-Genes
Genes (252): GSTK1 HAGH SLC22A13 MAT1A SLC22A17 SLC29A2 PDE3B SLC27A1 CHST2 DHRS13 ABCC1 GSTA1 SLC28A1 DHRS2 PPARG SLC22A15 CYP4F8 XDH CHST13 ABCC3 GSTM2 ARSA SLCO1A2 CYP8B1 SLC22A11 DDO SULT2B1 ADH6 SLC16A1 HSD17B14 CES2 SLC2A4 ALDH3B2 SLC22A7 FMO5 SLC22A14 CHST5 ABCB4 PPARD ADH7 GPX1 CYP2C18 DHRS7B ADH1A FMO1 SULT1E1 CYP24A1 AHR TAP2 DHRS9 ALDH6A1 CYP11B2 ADH5 SLC19A1 CYP11A1 ADHFE1 SLC22A9 GPX2 SULT1A2 ABCA4 SLC7A8 DHRS7C SLCO2B1 GSTM4 CYP19A1 HNF4A PDE3A CYP4B1 SLC22A10 CYP4F12 DHRS1 HSD11B1 EPHX2 HNMT DHRS7 NOS2 SLC10A2 HSD17B11 CYP2R1 GSTO2 CYP2J2 SLCO2A1 NR1I3 SLC22A5 DHRS4L2 CBR3 CYP20A1 ABCG1 CYP4A11 GSTO1 UGT1A10 SLC2A5 UGT2B4 CYP3A43 NOS1 ARNT ABCB8 GPX5 SLC29A1 MGST1 CES1 ALDH3B1 CYP2A13 DHRS12 UGT1A7 CHST9 UGT8 CYP4F2 SLCO4C1 ALDH1A2 TAP1 GSTA3 ABCC10 ABCC4 ALDH3A2 SLCO1C1 CHST1 CYP2F1 SULT1B1 CFTR ALDH1A1 DHRS4 GPX3 SULF1 GSTA2 SLCO3A1 KCNJ11 ADH4 CAT UGT1A6 CYP4F11 SLC22A4 ALDH3A1 SLC22A16 GSTZ1 CHST4 UGT2A1 UGT2B11 ABCC12 ALDH1B1 ALDH4A1 UGT2B10 ABCC9 POR CYP26C1 SLC13A3 GSTA4 FMO3 SLC22A12 SOD1 UGT1A8 DHRS3 ALDH7A1 ALDH8A1 SOD3 GSTA5 PON1 ABCB11 CYP3A7 SLC10A1 CYP17A1 CYP4F3 CYP21A2 CHST11 FMO4 CYP7A1 ABCB5 UGT2B28 SULT4A1 ABCA1 ALDH1A3 NOS3 CHST8 CDA MGST2 RXRA ATP7B SULT2A1 ABCC6 CYP11B1 ABCB6 GPX4 CYP26A1 GSTT2 ADH1C UGT1A4 FMO2 SOD2 SLCO5A1 SULT1C2 CYP39A1 CYB5R3 SLC22A3 GSTCD SLC5A6 CHST3 CYP51A1 SLC13A1 IAPP CYP27A1 CHST10 SLC67A1 PLGLB1 PON3 CYP1B1 SLCO4A1 MGST3 SLC13A2 PON2 CYP27B1 GSTM3 PNMT PPARA SLC28A2 SLC6A6 ALDH2 CYP7B1 CHST12 SLC15A1 ABCC8 NNMT ALDH9A1 UGT1A3 GSS EPHX1 CYP46A1 CBR1 UGT1A9 CYP4Z1 UGT1A5 GPX7 METAP1 GSTM5 ADH1B NR1I2 DPEP1 CYP2S1 ALDH5A1 GPX6 SLC28A3 ABCC11 ABCC5 CHST6 SLC22A8 SLCO6A1 AOX1 SLC7A5 SLC7A7 SULT1A3 CYP2A7 MPO GSR

Column: 1471-2156-15-52-S2.pdf-0-Unnamed_1
Caption: by the 1000 Genomes Project. In Additional file 1: Figure S1 and Additional file **2**  Additional file 2: Figure S2The local ancestral origins of ASW and corresponding heterozygosity and haplotype diversity variants for 32 ADME core genes. Each box including the 100 kb up- and down-stream regions surrounding the genes. In detail, the local ancestral origins of 61 African Americans for 32 ADME core genes are extracted from Figure S1, and the local heterozygosity and haplotype diversity of the three populations at sliding 10 kb windows were plotted at the corresponding positions  Click here for file
Genes (7): CYP1A1 CYP2C8 SLC22A6 SLCO1B1 NAT1 ABCB1 DPYD

Column: 1471-2156-15-52-S2.pdf-0-Unnamed_4
Genes (7): NAT2 CYP2C9 SLC22A2 GSTM1 SLC15A2 CYP1A2 SULT1A1

Column: 1471-2156-15-52-S2.pdf-0-Unnamed_7
Genes (7): GSTT1 CYP2C19 SLCO1B3 GSTP1 CYP2E1 CYP3A5 CYP2D6

Column: 1471-2156-15-52-S2.pdf-0-Unnamed_12
Genes (7): ABCC2 UGT1A1 CYP2B6 SLC22A1 TPMT CYP2A6 CYP3A4

Column: 1471-2156-15-52-S10.xls-Table_S3-ABCB1
Caption: populations, and the significances of haplotype diversity between each two populations were calculated by **10**  Additional file 10: Table S3The distribution of clinically defined haplotypes for 28 ADME core genes  Click here for file
Genes (27): DPYD UGT2B7 CYP2C19 CYP2C9 GSTT1 SLC22A6 SLC22A1 SLC22A2 CYP2A6 UGT1A1 CYP2D6 SLCO1B3 GSTP1 CYP1A1 CYP3A5 NAT2 CYP3A4 ABCG2 CYP1A2 NAT1 CYP2E1 CYP2C8 SLCO1B1 SULT1A1 ABCC2 TPMT CYP2B6
